Paper: PMC6720994
Gene lists read by software from the paper's tables and supplementary files (Rummagene). Names were converted to human gene symbols, whatever the organism studied; row order is not kept.

Column: 12935_2019_Article_935.nxml--Gen
Caption: were determined with spectrophotometric reading at 260, 280 and 230 nm using a NanoDrop **1**  Primers employed in qPCRE6 HPV 16E7 HPV 16E6 HPV 18E7 HPV 18RPL32ESR1ESR2GPERPRLRACTB
Genes (6): PRLR, GPER1, RPL32, ACTB, ESR1, ESR2
